Paper: PMC5342063
Source: Rummagene, which extracts columns of genes from supplementary tables. Genes are given as human symbols even where the study used another organism, and not in the table's order.

Column: oncotarget-07-71062.nxml--Unnamed_1
Genes (6): CCL3 CCL4 CSF2 GZMB IFNG PRF1
